Gene lists read by software from the paper's tables and supplementary files (Rummagene). Names were converted to human gene symbols, whatever the organism studied; row order is not kept.

Genes (8): C12orf57, C2, C3, C4A, C5, C6, C7, C9
Column: Table_1.DOCX-0-Healthy_Control
Caption: quantified as previously described. The gene-specific primer sequences used for qRT-PCR are shown in **Supplementary Table 2**  Primers related to q-PCR or CRISPR/Cas9 knockout  Click here for additional data file

Paper: PMC8283784
